Source: Rummagene, which extracts columns of genes from supplementary tables. Genes are given as human symbols even where the study used another organism, and not in the table's order.

Genes (278): KRABD1 KRABD2 KRABD3 KRABD5 RBAK TRIM16 ZFP1 ZFP14 ZFP28 ZFP30 ZFP69B ZFP82 ZIK1 ZKSCAN1 ZKSCAN3 ZKSCAN4 ZKSCAN5 ZKSCAN8 ZNF10 ZNF101 ZNF107 ZNF112 ZNF124 ZNF132 ZNF135 ZNF136 ZNF138 ZNF14 ZNF140 ZNF141 ZNF154 ZNF160 ZNF169 ZNF17 ZNF175 ZNF18 ZNF180 ZNF181 ZNF182 ZNF184 ZNF189 ZNF19 ZNF195 ZNF205 ZNF208 ZNF211 ZNF212 ZNF213 ZNF214 ZNF215 ZNF222 ZNF223 ZNF224 ZNF225 ZNF226 ZNF227 ZNF229 ZNF233 ZNF234 ZNF235 ZNF248 ZNF25 ZNF250 ZNF251 ZNF253 ZNF254 ZNF256 ZNF26 ZNF263 ZNF264 ZNF266 ZNF268 ZNF273 ZNF274 ZNF28 ZNF282 ZNF284 ZNF285 ZNF287 ZNF3 ZNF30 ZNF302 ZNF304 ZNF316 ZNF320 ZNF324 ZNF324B ZNF331 ZNF337 ZNF33A ZNF33B ZNF34 ZNF347 ZNF350 ZNF354C ZNF382 ZNF383 ZNF394 ZNF398 ZNF404 ZNF415 ZNF416 ZNF417 ZNF418 ZNF419 ZNF420 ZNF425 ZNF426 ZNF429 ZNF43 ZNF431 ZNF432 ZNF433 ZNF439 ZNF44 ZNF440 ZNF442 ZNF445 ZNF446 ZNF460 ZNF461 ZNF468 ZNF470 ZNF471 ZNF483 ZNF484 ZNF486 ZNF493 ZNF496 ZNF500 ZNF506 ZNF514 ZNF517 ZNF525 ZNF527 ZNF528 ZNF529 ZNF530 ZNF540 ZNF543 ZNF544 ZNF546 ZNF547 ZNF548 ZNF549 ZNF550 ZNF551 ZNF552 ZNF554 ZNF555 ZNF557 ZNF559 ZNF559-ZNF177 ZNF561 ZNF562 ZNF563 ZNF565 ZNF566 ZNF567 ZNF568 ZNF569 ZNF57 ZNF570 ZNF571 ZNF577 ZNF578 ZNF582 ZNF583 ZNF584 ZNF585A ZNF585B ZNF586 ZNF587 ZNF587B ZNF589 ZNF596 ZNF597 ZNF599 ZNF605 ZNF606 ZNF607 ZNF610 ZNF611 ZNF613 ZNF614 ZNF615 ZNF616 ZNF619 ZNF620 ZNF621 ZNF626 ZNF627 ZNF641 ZNF649 ZNF655 ZNF66 ZNF662 ZNF665 ZNF667 ZNF669 ZNF670 ZNF671 ZNF675 ZNF677 ZNF678 ZNF680 ZNF681 ZNF682 ZNF688 ZNF689 ZNF69 ZNF695 ZNF7 ZNF700 ZNF701 ZNF707 ZNF708 ZNF713 ZNF717 ZNF721 ZNF726 ZNF730 ZNF737 ZNF738 ZNF74 ZNF746 ZNF747 ZNF749 ZNF75A ZNF75D ZNF763 ZNF764 ZNF765 ZNF766 ZNF77 ZNF772 ZNF773 ZNF776 ZNF777 ZNF782 ZNF783 ZNF785 ZNF786 ZNF789 ZNF79 ZNF790 ZNF792 ZNF793 ZNF799 ZNF8 ZNF805 ZNF808 ZNF81 ZNF813 ZNF814 ZNF816 ZNF823 ZNF829 ZNF83 ZNF836 ZNF84 ZNF841 ZNF844 ZNF845 ZNF846 ZNF850 ZNF860 ZNF862 ZNF875 ZNF878 ZNF879 ZNF880 ZNF891 ZNF90 ZNF91 ZNF93 ZSCAN25 ZSCAN32
Column: abc3020_Tables_S1_to_S12.xlsx-table_S3-Unnamed_1; abc3020_Tables_S1_to_S12.xlsx-table_S3-Unnamed_2
Caption: abc3020_Tables_S1_to_S12.xlsx

Genes (30): ZNF135 ZNF141 ZNF169 ZNF182 ZNF19 ZNF248 ZNF257 ZNF26 ZNF266 ZNF273 ZNF274 ZNF30 ZNF317 ZNF320 ZNF337 ZNF33A ZNF419 ZNF44 ZNF440 ZNF445 ZNF582 ZNF605 ZNF610 ZNF611 ZNF669 ZNF682 ZNF75D ZNF8 ZNF808 ZNF846
Column: abc3020_Tables_S1_to_S12.xlsx-table_S8-table_S8_Information_of_KZFP_genes_used_to_establish_A549_KZFP_cells; abc3020_Tables_S1_to_S12.xlsx-table_S8-Unnamed_1
Caption: abc3020_Tables_S1_to_S12.xlsx

Genes (13): ZNF141 ZNF169 ZNF248 ZNF30 ZNF320 ZNF337 ZNF44 ZNF582 ZNF611 ZNF669 ZNF75D ZNF8 ZNF846
Column: abc3020_Tables_S1_to_S12.xlsx-table_S9-table_S9_Information_of_luciferase_reporter_plasmids_used_in_this_study
Caption: abc3020_Tables_S1_to_S12.xlsx

Paper: PMC7577720
